Source: Rummagene, which extracts columns of genes from supplementary tables. Genes are given as human symbols even where the study used another organism, and not in the table's order.

Genes (248): ACSL3 NRAS WIPI2 ACSL4 MAPK1 JDP2 GCH1 ALOX15B SOCS1 PHKG2 MAPK8 MTDH ANGPTL7 GABPB1 SLC2A14 GPT2 YWHAE ZFP69B ATG16L1 SLC7A5 ALOX12B HIF1A SLC2A3 PCK2 MT3 HILPDA BNIP3 MAPK14 PRKAA2 GDF15 ELAVL1 GCLM TUBE1 TNFAIP3 FDFT1 TXNRD1 ATG4D IREB2 BAP1 PTGS2 ULK2 LURAP1L CEBPG GSS FH ATG7 ACO1 RRM2 HNF4A ISCU PLIN4 HSPA5 ZNF419 SELENOS GCLC DUOX2 LPCAT3 CBS NCF2 ACACA DDIT3 AKR1C2 ENPP2 NOX1 GPX4 CDKN1A HAMP ZFP36 SLC3A2 HBA1 FTL RPL8 PROM2 HERPUD1 NOX3 SQLE DNAJB6 MAFG MAPK9 PIK3CA ALOX5 SLC1A4 MUC1 SLC2A1 EGFR HSPB1 SLC38A1 SQSTM1 MTOR CRYAB SLC1A5 SRC ATG5 AIFM2 AKR1C3 STEAP3 FLT3 ACSF2 TP53 MAP3K5 SLC40A1 AKR1C1 YY1AP1 TMBIM4 ARRDC3 SCP2 EIF2AK4 NFS1 CAV1 TFRC BID DRD5 SAT1 HRAS UBC TSC22D3 SETD1B LAMP2 ACVR1B LONP1 MT1G ATP6V1G2 JUN ATF3 ASNS EIF2S1 OXSR1 GOT1 CHAC1 ALB MIOX STMN1 ATM HSBP1 FANCD2 VEGFA KLHL24 NGB TRIB3 RB1 NNMT NOX4 GLS2 HMGCR PRDX1 CISD1 ATP5MC3 CS NF2 KRAS PLIN2 SESN2 FTMT PSAT1 HIC1 DDIT4 HELLS FBXW7 CD44 SIRT1 CHMP6 IFNG IDH1 SRXN1 NCOA4 HSD17B11 TLR4 PML STAT3 ALOXE3 BMAL1 ATG3 LPIN1 CAPG SLC2A12 GPX2 BACH1 OTUB1 IL33 DRD4 TFAP2C WIPI1 CYBB NFE2L2 ATG13 CARS1 MAP1LC3A SLC2A6 KEAP1 PEBP1 CDO1 MYB PRKAA1 G6PD NOX5 XBP1 FTH1 SLC7A11 CISD2 CDKN2A EMC2 TGFBR1 TP63 NQO1 ZEB1 HAVCR1 RIPK1 ULK1 VDAC2 SCD ATF4 RELA IL6 MAPK3 ALOX15 DUOX1 BRD4 CHMP5 DPP4 TF FADS2 SP1 TFR2 BECN1 HMGB1 PRDX6 VLDLR AURKA EPAS1 AGPAT3 DUSP1 TXNIP SLC2A8 NOS2 ALOX12 CA9 HMOX1 RGS4 CXCL2 GABARAPL1 ABCC1 GABARAPL2 EGLN2 PGD SNX4 PANX1 ANO6 HSF1
Column: sj-xls-7-tct-10.1177_15330338221147772.xls-Supplementary_Table1-Ferrotosis-related_genes
Caption: sj-xls-7-tct-10.1177_15330338221147772 - Supplemental material for Identification and Development of a 4-Gene Ferroptosis Signature Predicting Overall Survival for Diffuse Large B-Cell Lymphoma  Click here for additional data file

Genes (28): LAMP2 GABARAPL2 NOX1 GLS2 FTL PEBP1 ACSF2 AKR1C3 NOX4 HMGCR CAPG PCK2 TFAP2C SLC1A5 HIF1A ULK2 NFS1 CRYAB HAMP MAPK8 FTH1 SCD TP53 MUC1 SQLE GSS TRIB3 ALOX12B
Column: sj-xlsx-8-tct-10.1177_15330338221147772.xlsx-单因素COX-Table_S2_Ferrotosis-relatted_genes_univariate_cox_regreesion_with_OS
Caption: sj-xlsx-8-tct-10.1177_15330338221147772 - Supplemental material for Identification and Development of a 4-Gene Ferroptosis Signature Predicting Overall Survival for Diffuse Large B-Cell Lymphoma  Click here for additional data file

Paper: PMC9926004
